Gene lists read by software from the paper's tables and supplementary files (Rummagene). Names were converted to human gene symbols, whatever the organism studied; row order is not kept.

Genes (20): ARFGAP2 FBXO9 RTF2 TPD52 MAPK11 ME2 BUD13 DDX24 RNF111 ANXA5 SARAF MDH2 BCKDK COPB2 CCNB1IP1 MOGS SRPX GPAT2 MRPL28 CAMTA2
Column: jcav11p6025.nxml--Gene_Name
Caption: performed RNA sequencing in HCT116 cells overexpressing TRIM67 or control vector. A total of 1**4**  Top 20 downregulated mRNAs identified by RNA sequencing (log2 fold change <-1, P<0.05)COPB2RTFDC1DDX24TPD52ANXA5RNF111BCKDKMDH2SRPXMRPL28FBXO9ME2MAPK11GPAT2BUD13SARAFARFGAP2MOGSCAMTA2CCNB1IP1

Paper: PMC7477420
